Source: Rummagene, which extracts columns of genes from supplementary tables. Genes are given as human symbols even where the study used another organism, and not in the table's order.

Genes (23): MLXIPL NR1D2 KLF6 MEIS2 RORA CUX1 HNF4A TRPS1 FOXO3 JUND ZKSCAN1 ETV1 BACH2 HES1 TEAD1 BACH1 ETV5 FOXP2 TCF4 FOS GLIS3 PBX3 RFX3
Column: 41467_2025_Article_56475.nxml-Table_1-TF

Genes (628): ATP6V1E1 ACAP2 NCKAP5 JAKMIP1 ID1 RAB18 AACS PSME4 SNX9 PTPRK SRP54 SRGAP1 TRPS1 HERC1 MAPK8IP3 DYNC2H1 PRUNE2 USP34 SLC35F3 DGKH POLG2 SST SLC44A5 XDH GALNT10 FSTL4 KIF26B AP1G1 RPL41 ANKS1B TPM3 TOX3 IER3 TM9SF3 CSE1L TBK1 PDE3A ZNF451 NCKAP1 TAX1BP1 CHGA FXYD2 HDLBP NAP1L4 HADH MAN2A1 GCH1 CHST9 DGCR2 DIDO1 SEC23A UBA2 MAP3K2 HM13 PPP2R2A PLA2G4C FBXW7 ANAPC5 PMM2 RNF216 GAD1 DSCAML1 NOL4 PCGF5 ABHD3 H2BC5 RALYL TRIM9 SEMA6D DGKB MAGI2 RBM25 KCTD8 ELMO1 SGSM1 DDB1 GRB14 MARK1 RHOBTB1 AGPAT5 HFM1 GLCCI1 SGCD YTHDC2 NFIA TTR TMTC2 POLR2B NLGN1 SPIRE1 RNF10 HBP1 FNBP4 YTHDC1 SSR1 ELP2 PER3 B2M DNAJB11 LMNTD1 ULK4 RAB1A ZNF365 USP36 NFX1 CEP95 CREB5 ST3GAL5 SEC31A UGGT1 EPB41L1 ARG2 SYNJ2 GAB2 TNKS2 CHD1 SEC23IP IP6K1 BMP5 SYT7 CNTN5 FOSB SFMBT2 OTOGL MLXIPL MYO3A DLC1 PPP6R2 PALM2AKAP2 RHOBTB3 POLR2J3 HIRA HNRNPM ATP1B1 CDC42BPB NUP205 MACROD2 HYDIN EFNA5 LRFN2 NRG3 CA8 ABCA10 GOLGB1 PSMD7 ZCCHC7 SCGN ANKRD11 IFT88 HSP90AA1 ATP2A3 MT1X SEC63 ARHGEF7 KLHL1 GRAMD2B TRMT11 ZNF331 GOLGA4 MORF4L1 UTRN YARS1 RORA DDX42 NEDD4L IAPP CHEK1 PDE10A GOLGA3 ZC3H3 NALF1 CYYR1 SLC9A9 SEC61B GRB10 MICAL3 FMN1 SRSF4 ADD1 TSHZ2 TRA2A MYOM1 MPP2 PPP1R37 CALCOCO2 GLYR1 SLC12A8 ANO10 OPCML UNC5C STX1A RBBP4 CTNNA3 TOR1AIP1 TIAL1 NEDD9 SIPA1L3 ABCC8 STX3 DDX5 SUCLG1 PCSK2 MEIS2 NPAS3 WTAP SPAG16 EPB41L4A CNTNAP5 PI4KA CCNT2 PPP4R1 METTL16 RAB11FIP1 AMBRA1 CABLES1 POLR1A MLIP CDH18 HSPA1B ARFGAP3 VGF SRP72 LUC7L DCP1A AFF4 GCG TUBB4B MYEF2 HNRNPD ID4 EGR1 RBM39 NOP58 NMT1 SNX19 JUNB LDLR FBXO32 EWSR1 DOCK10 GFPT1 TXNRD1 WDFY3 LRGUK CSRNP3 CELF2 AKAP9 NEBL ATG13 RB1CC1 UNC5D EXPH5 PDIA3 OPRD1 PRPF19 ROR2 NPLOC4 CACNA1C TRMT9B FTL CASR ABCC9 SATB1 SEMA4B U2SURP GIPR EIF4B MAPKBP1 PAIP2 TBC1D4 EML5 NRXN1 PPP6R3 ARHGAP42 TSPAN5 OSBP GRIK2 YME1L1 SLC38A4 PSMB7 FGF14 MT1E FAM135B FAF2 INPP4B MPHOSPH8 SPG7 NAV2 PEX5L PAPSS2 XRN1 ANK3 CBLB IQCN PSMD11 ELAVL4 TCEA1 CLK1 TCF4 MAN1A1 TRIB1 TRAM1 SUPT6H DGKI DTNA ATP6V0A1 PSMD1 EPAS1 CUL3 SOX5 YWHAE WAC HSPA4 JAK2 LIMCH1 SKAP2 GALNT13 NAV1 NRG1 CPEB2 ADAMTS17 BMPER PDE4B RASA4 NCALD DNM3 UNC13A SEC61A1 BMAL1 FRAS1 TBC1D15 DIS3 KLF7 ZNF638 PRICKLE2 CLTC DHX36 RBM5 SORL1 SNRNP200 INTS6 ARFGEF2 KIF1A SYT16 ALCAM ZC3H6 ACBD3 HNRNPA2B1 RSRC2 COPB1 NTN1 TCF25 PTPN3 DOCK4 AP2A2 LRPPRC FOS GRIN2A DAPK2 PKIB LMAN1 PHLDB2 SERPINE2 WWC1 TOX KLHL24 ATP9B FAR1 RPN2 CPNE4 DHX57 PER2 ATM GOSR1 ST3GAL6 ESRRG TXNL1 G6PC2 ARL17A SEC24D ETV1 ZZEF1 MMP16 HECTD1 INS GCGR CRMP1 ZNF483 IBTK HSPA1A SMCHD1 KCNG3 LMO2 HIVEP2 ABCA1 SAFB2 YWHAZ PIK3CB RPRD1B BRD1 NR3C1 WDR37 TRAPPC9 SATB2 WSB1 HES1 H1-10 MBTPS1 SEMA6A ABCG1 ITGAV BIRC6 SLC2A13 UFL1 DACH1 ANXA7 USP16 SECISBP2 NEGR1 DSP TUBA1A ILKAP PIK3C2A PDXDC1 TOP1 SGIP1 EML6 XPC PHF3 MYT1L ATR HLA-A RAB7A COPG1 SFSWAP SPAG9 WDR43 LRRFIP2 DAB1 FOXP2 IST1 RASGRF2 KIF1B BACH2 TENM3 HSP90B1 ARL8B TMEM38B BSDC1 CDKN1C UBE4A PRKACB CADM1 KIRREL3 NEK10 GIGYF2 SRRM2 UPP2 RABGAP1L RNF150 LRRTM4 GLRA1 JUN STXBP5 GBE1 CACHD1 MAK DEUP1 NR1D2 UBXN4 TEX14 HSPA9 SH3GL2 ECPAS MAP3K5 ATP8A1 CLIP1 NUDCD3 RANBP2 TNRC6A RAB12 NDRG4 FTH1 RYR2 FAM168B PPM1B PLEKHH2 HTT PRRC2C GNB1 SAMD5 TMEM39A TCERG1L SAMD4A ABCA9 DHX9 SMURF1 AKAP8L EEPD1 RFX6 ZNF532 THRAP3 PAFAH1B1 CAPN13 LRRTM3 AMPD3 KMT2A GALNT7 SCD5 MIPEP PTPRM CAMK1D PBX1 GPM6A CFAP20DC CUL4A LSAMP OGA ASPH GORASP2 SLC35F4 EIF3A KPNA1 MIA2 NCOR1 EDARADD EIF2AK3 HELZ MBP GGNBP2 CDK6 PRPF39 HNRNPH3 CDC27 SUSD4 TRAK1 ITCH GGA2 GBF1 LRIG1 MOK DST IARS1 ADAR EIF1B RPN1 SCFD1 ANKRD28 DNAH7 CHD2 TMEM132B DDX6 API5 MAP2 ABCB1 THSD7A RASD1 DNAJA4 SESTD1 GLRX3 SECISBP2L MYO6 UBAP2L RBM33 RBM47 ANKRD12 SLC20A1 DYNC1H1 PSMD12 ASIC2 ATF3 PITPNC1 PPP4R3A DLG2 TMED5 PLEKHA6 PRPF8 ELL2 RTCB TMEM108 ASXL3 FUS SLC30A8 CUL1 NEMF SRSF11 SLC16A12 GULP1 HS6ST3 MDFIC HNRNPH1 FSTL5 CCSER1 LONP1 CPEB3 H3-3B OXR1 FOXK2 ZBTB20 SEC16A CDC14A CIRSR DPYSL3 CAPN7 MAML3 MT2A ADCYAP1 NUCKS1 DLGAP4 NAALADL2 CHL1 A1CF GPC6 VAPA NPC1 PGM3 LMBRD1 APPL2 COPB2 DUSP1 AARS1 TIAM1 SPCS2 JUND GNA12 KLHL42 QRICH1 PTCHD4
Column: 41467_2025_56475_MOESM7_ESM.xlsx-Fig_2a_Supplementary_Fig_1a-c-Genes; 41467_2025_56475_MOESM7_ESM.xlsx-Fig_2b-Genes

Genes (1532): ST8SIA2 FGF14 RAB38 EGR1 TMEM132C DNAH12 RUNX1 GARIN4 LYPD6B EGFR SYCE1 EDARADD RCAN2 HSPA8 PPP1R1C ITGB6 TGFBR2 POLG2 ST3GAL6 SLC1A1 DIPK1A STON2 FTL SYT4 LAMC1 PRUNE2 SEMA3D MGAM KCNMB4 ZNF704 LGSN SLC4A4 SLC12A8 NXPH1 TACC2 PPM1E RNF144B MOBP PTN SPATA17 MYO1H MT1H NTN1 EDN3 PCDH10 IFRD1 LCA5 NCALD DSCAML1 SLC17A6 LGR5 COL14A1 L3MBTL4 NR5A2 KCNIP1 HMOX1 KCNIP4 COL11A1 ADAM32 PYGL MEGF10 CHRNA1 GRIK3 APCDD1L MDFIC ANO6 TEKT1 SLC9C2 EZR TIPARP SPATA22 FAP SLC25A21 ASTN2 ABCC4 ABHD5 SHC3 STOX2 PTCHD4 PITPNC1 SLC22A16 CALB2 GNAL TPD52L1 PRR5L DOCK4 LRMDA NPFFR2 SFMBT2 DPYS HOPX SESN3 GRIN2A LIN28B GPR156 LATS2 RNF150 NAV3 ITGA9 BRCA2 PDE10A TMPRSS15 GOT1 GAS2L3 PPP1R16B KLHL1 GLCCI1 IRS2 SCN9A KCNE4 ARRDC3 SYT1 EPSTI1 SNED1 ADAMTSL3 SLC16A12 SYNDIG1 SYNJ2 SLIT2 GPR137C ISX SPAM1 ABTB3 L1TD1 SPINK1 MMRN1 ZNF423 FSTL5 GCH1 ARMC3 TIMP3 KHDRBS3 RERG SAMD3 PTPRG PDE3A TMEM182 MND1 GLT1D1 MOGAT3 CACHD1 GLCE TMPRSS12 ALDH1A1 DUSP10 NEGR1 DUSP2 AGBL3 FFAR4 ZNF365 CDC37L1 KCNQ5 ZNF728 SH3RF1 SFRP4 KLB SLC38A11 SERTM1 DEUP1 CRACD TMEM233 SLC39A12 ZNF804A SHANK2 CDKL2 TMEFF2 CAMK4 CECR2 RASGRP1 AMPD3 FAM241A NEBL PRSS35 FHOD3 H2AC12 DNAI7 ARHGEF3 CTH DCHS2 EPHA6 CA8 ST6GALNAC5 HEG1 RNF182 MTUS1 EPM2A SKAP2 CCDC102B LRAT FMN1 RUNDC3B CCDC178 PTCH1 PLEKHG2 PLCH1 TFRC ANGPT2 DLG2 CDKL4 HSF2BP SMAD3 KITLG KCNN3 PDGFC PRTG NOX4 JAM2 HYAL4 ATP10B KIAA1217 DSP RHOBTB3 ZNF331 ITPR1 SUSD5 ACSS3 PTPN3 TOP1 SLC6A20 PRIMA1 ADARB1 TMEM154 PRSS23 ARHGEF38 PGR MYRIP CIP2A ENOX1 ACMSD TMPRSS9 LY86 ABLIM3 RGS2 ARMH4 NPNT CITED2 C4BPB NHSL1 HSPD1 HSF5 SLC43A2 CLCA4 GEN1 TBC1D9 RBMS1 LRRK2 TNFRSF11B PDK4 CNTN3 PDLIM5 SLC45A2 SLC38A4 CCDC138 ADTRP NPTX2 RNF24 MYO3B SLC16A9 CLVS2 SV2B SLC35F1 CCDC169 ROR2 WDR74 PID1 ABTB2 TENM3 C4orf51 GCG FOXN3 FUT9 ECT2 DYTN COL12A1 PLCB1 TGM7 REG1B TRPM6 CYBRD1 SMURF1 MBOAT4 KCNC2 VCAN PCP4 DMGDH PAM GDPD4 YPEL2 LRP1B ERC2 IL20RA KCNJ3 GABRB1 TP63 DNAJA1 DNAJC12 SYCN GRIP1 CNTN5 PTPRT PLS1 LAG3 FAM135A ACLY BCL11A FAM117B PHACTR3 PDE1A PKIB CNTD1 DOCK10 SQSTM1 SNCA MEI4 RBM44 FGF12 LUZP2 BCHE COL28A1 MAPK4 LAMA1 ARHGAP25 LPAR1 YPEL5 SLCO6A1 SIPA1L2 KLHL14 UGDH TMEM67 HSPH1 CD6 CFAP299 DISC1 CCDC148 PALLD L3MBTL3 TBC1D31 STK17A MSRA MAD2L1 HIF1A PRG4 SLC44A5 IL12RB1 FRMD6 CYRIA SHISA9 AKR1C2 CSMD1 RASSF6 SLC25A31 UNC5D GAP43 CD200R1 MTFR2 TNIK LAT2 KCNH8 MEGF11 TXNRD1 EYA4 COLEC12 SDK2 NDC80 RIGI TTR ANO10 CPED1 NRXN3 LRRN3 ASPM PDE3B MYO16 TMPRSS2 INSYN2B NXN NEK10 FDFT1 OCA2 HAO1 POU6F2 IQCN CNTNAP2 PKIA CD96 CDH6 CERS3 TIMD4 PCSK5 TRHDE DIPK2A SYCP2L KCNK13 GABRR2 IRF8 SLC8A1 CETP TGFB2 SNCAIP GALNT10 GALNT7 TMPRSS7 LIN7A SLC7A2 ITGAV PCDH9 DGKI TRIM9 DLGAP1 SULF1 SIM1 CATSPERB DGKH SYT16 CD109 PALM2AKAP2 RBM46 ACTN2 IL5RA ANKRD37 RB1CC1 PTPRZ1 PDLIM3 KANK1 IGFBP4 FRK CALCRL NRP1 SH3RF2 SPTLC3 DNAH7 GREB1L FREM1 NCKAP5 ARHGAP15 PRR16 SPATA6L CNBD1 CD226 CRY1 SERPINE2 NEK11 SCN2A LRP2BP TPTE2 HSPE1-MOB4 DOCK5 ZNF165 OSBPL8 OSBPL6 ZBTB16 GALC SEL1L PTGS2 TMEM132D MT1B STK32B MEOX2 MDM2 ATP1B1 EPB41L4A MT1G ZNF521 FYB2 SCN7A C3 ZNF730 CHST11 GRIK4 GATA4 RASGRP3 SLC30A1 TXNDC11 PGCKA1 PRELID2 PTPRO GCNT2 ADCY1 LSAMP LBH TPRG1 BACH2 SGCZ RTKN2 NFYA TMTC2 H2BC11 RGS20 TPK1 WSCD2 ANK3 IL16 CENPP SPOCK1 ANXA2 TMEM232 FAM110B SORBS1 ENPP1 GRM4 HKDC1 HSPA1A NYAP2 ACP3 IL7 RNF103-CHMP3 OSTF1 RPL3L S100P SCGB2A1 INHBA HECW2 PACRG GAD2 EBF1 H2AC6 TRPM3 MYRFL SLC49A4 CTTNBP2 ELMO1 FGF7 ODAD2 FBXL13 SLCO1C1 SHROOM3 CCDC170 LIFR DNAJA4 SDC2 DRC1 MT1X SLC35F3 ZNF208 NEDD4L PPFIBP1 SPAG7 SYCP2 RAB31 SLC7A11 NEDD9 TNFRSF21 GDNF WWC2 TAFA4 CCNJL ACVR1C FAM3B DOK6 C3orf70 NPHP1 GUCY2C PRSS3 CARD11 CLIC5 MLLT3 P4HA1 APOLD1 SNAPC1 NUAK1 CX3CL1 DAB1 KLF7 CD83 IL15 MKRN3 UBASH3A CDH19 RUBCNL SMC2 RNLS GLRA3 TGM2 PTPRR PPARGC1A INS MGAT4C HRK SLC9B1 CCBE1 TFPI SST FLVCR2 KMO CNTN4 MINAR1 KIF26B ABCD2 STPG2 MYO1B CYTH3 CAPN8 ARHGEF26 MAEL TNFRSF19 ZBBX SMOC1 TMEM200A TMTC1 KCNMA1 RPS6KA5 SLC9C1 CD38 THSD7A ATP13A4 ID4 RALYL MIPEP PAX5 IGFBP7 RASGEF1B ZEB2 ITGB8 PPP1R42 AGMO SH3RF3 AGPAT4 LDB2 NETO2 EDIL3 CFAP95 MSH4 MYO1E MLIP KCNQ3 ALK PLK4 SCN3A KRTAP4-4 YIPF7 XYLT1 OOEP IGF2BP3 C5orf47 STAT4 KCNT2 THSD7B FAM13C ELAVL2 CUBN SEZ6L C2CD4A LRRTM3 SPON1 DGKB CCDC3 HSP90B1 NCKAP1L CNTNAP5 LMO3 DKK2 SEMA6A APOBEC2 PHLDB2 PDE7B NCAM2 CDH20 PHACTR1 NAALADL2 EYA2 FAM20A RAD51B PAPSS2 SCD5 DPYD DGCR2 PBK TDRD5 RMDN2 PDGFRL ANKRD45 ARSB MET IL17RB GRM5 PLXNA4 MECOM PRKD1 ABCB11 CPNE8 CLSTN2 ADAM29 CGNL1 CPNE4 NPC1 LDLRAD4 CDH18 EEPD1 FOSB ARAP2 PLEKHG1 ZNF385B FBLN2 CACNA2D3 GLIS1 AFAP1L2 DPP10 UGT1A8 ARHGAP28 RHOA LRRIQ1 AGBL2 WTAP PTGER3 HORMAD2 CHEK1 GRIN3A CAPN13 TM4SF4 PTPRE SNRPN LIPA HYCC1 KCNK1 MMS22L AUTS2 ANXA10 H2BC5 CENPE AGBL1 GCAT SAXO2 TCERG1L ZPBP KLHL32 G3BP2 ADAMTS12 CRTAC1 ESR1 YWHAZ SCN11A TEX14 FAM135B DEPTOR MALRD1 SLC24A2 ZNF556 GALNT18 B4GALT1 CDYL2 HCRTR1 ASB5 STK31 HES1 TNR REN TMEM45A SH2D4B CRPPA ZNF215 ARHGAP24 METTL24 AQP3 MSRB3 NTM SRSF7 ANK2 COL5A2 ZNF831 ST6GAL1 RFX3 CD36 KCNH1 ABCA13 GRID2 FANCI AVEN ACSM3 BMP5 PDZRN4 LINGO2 TINAG MB21D2 EPAS1 PRKG2 TERB1 RFX2 RHOBTB1 ALPK1 DEFB1 GFRA1 FAS ANTXR1 NAMPT IL36R PAPPA SLC16A7 GPC6 EPHA3 RGS6 MBP SMAD9 RNF152 PDE1C KRTAP3-2 SLC27A6 RUNX2 C9orf153 SPIRE1 TXN TMEM38B DACH1 FANK1 DAPL1 ASTN1 DOCK2 MYOM1 SSPN MTBP PLSCR4 PXDNL BPIFC CDHR3 HYDIN PLA2R1 AK8 TAF4B ENTPD3 ACOT12 GALNTL6 HTR2A TESK2 SACK1B SLC2A13 TRIM36 CSMD3 UNC5C ZFHX4 PCDH17 SLC1A7 AMPH KCNS3 FAM171B G6PC2 PRDM16 SLC6A15 SLC8A3 CACNB4 C8B THBS4 GRAMD2B FRZB FLI1 FILIP1 UACA GPSM1 PRDM6 MAP9 PPP1R18 CPEB2 CABP5 COL25A1 SLC5A1 RRAS2 MMP28 CHL1 ZNF555 WWC1 SPRED1 SV2C MUC7 ERBB4 ANKRD31 C14orf39 NFIA BMPER CMYA5 IGF2BP2 RPH3A AGR3 H1-10 MARK1 PKNOX2 SHISA6 ANKRD1 C1orf21 NECAB1 PKD1L1 SLC38A8 SLC35F2 GLUL LRFN5 MT1M SPDYA WHRN SEMA3E CTNNA3 BMPR1B GRXCR2 H1-0 HSP90AA1 GPRC5A CDKN1C IARS1 SMOC2 LEPR AXDND1 KREMEN2 IQCJ-SCHIP1 BRINP1 DRD3 SAMD5 GREM2 RNF17 GAD1 CALN1 SLIT3 WDR49 ROBO2 CNTNAP3 TMEM212 GPR39 FAT3 SPAG1 DCDC1 SLC16A10 ANKRD42 SLFN12L RBM47 SLC9A9 GDF15 PRKCH ANO3 RAB11FIP1 ST8SIA1 DNAI4 HSPB1 PER3 MOB3B SLC27A2 B3GNT5 ATP6V0D2 GREM1 PTPRD NR1I2 OXR1 LDLR IAPP DTNA MT1A LIPJ KCTD16 PELI1 ARHGEF33 GCLC HPGD NQO1 PAK5 GIPC2 PYGO1 SLC38A1 MAK CCDC141 PPP4R4 SNTB1 CDH8 UBE2U PCOLCE2 NECAB2 KCTD12 ADARB2 SPEF2 SERPINB9 IFT88 A1CF DNAJC22 UBASH3B MLPH SLCO1A2 SASH1 FAM107B SNTG1 LPCAT2 SLC26A7 TMEM108 SYNPR FHIP1A SLC30A4-AS1 GABRG2 IGFBP1 TRPC4 TNFAIP8 DSCAM PLSCR2 SUN3 SPSB1 LAMB4 PCSK6 FTCD ESRRB ULK4 MAP2K6 PEX5L IGFBP5 LMNTD1 KIRREL3 ANP32D WWTR1 MOK OTP BANK1 MPPED2 SPC25 CCDC150 EMCN TMEM163 CAP2 CASR SLFN5 SLC28A1 PLA2G4C TSPAN5 CDC14A BASP1 ENTREP1 COLEC10 PEG10 CNR1 EYS PDE4B TAFA1 NTRK2 TACR1 IRAK3 GLUD1 ZNF536 CFAP20DC EZH2 EPHA4 EML5 PGM2L1 MT2A TGFBR3 GBA3 MATN2 CSPP1 CLGN ESRRG TEX15 DTL ZBTB7C TBXAS1 NMUR2 SRGAP1 SLC4A8 PRSS12 THSD4 LRRFIP2 ADAMTS17 FSIP1 ATP8A2 SCG2 STMN2 PPFIBP2 FOXD2 PLOD2 BAG3 MITF ETV1 DNER CHODL FRMD3 GNGT1 CYP39A1 GRK5 GRM1 LEKR1 COL4A2 FRMD5 IPCEF1 H2AC8 TDRD1 RGCC SLCO5A1 CPE PRKG1 PAPPA2 KNTC1 MBOAT2 UPP2 MAN1C1 DYNC2H1 CTNND2 ZNRF1 ARHGAP42 KCNJ16 OPCML SPARCL1 MACC1 PLEKHG7 CEMIP2 PAX3 RIMS1 ADAM12 PLA2G4A MX1 PPFIA2 GULP1 ATP8B4 FGL1 ADAM22 CABLES1 LGR4 ADD2 ODC1 LMCD1 BEND6 WDHD1 SGMS2 CPXM2 SLCO4C1 HSD17B12 FAT4 HSPA5 CHRM3 SDC4 VSTM4 NOSTRIN CRB1 ADCY8 ALDH1A2 EPHB1 PDIA4 PROM1 NTRK3 KCTD8 TLL1 SCML4 NRG3 ACSM1 MAN1A1 DNAH9 SYTL2 ALDH1L2 GRK7 CCDC80 HERPUD1 NOS3 CPLX4 PPP1R14C GCLM ZNF804B PCK1 ABCB4 TRPC6 GEM BLOC1S5 ARPP21 ABO LPAR5 GPR176 CPN1 CYYR1 PDZRN3 USH2A BICC1 CDKN2A VGF SORL1 SEMA3A GRID1 WEE1 GRM7 XDH CCDC171 DAZL RASGRF2 CPS1 OSBPL1A LRRC7 RAB27B CFAP210 TMEM132B ASB4 AOAH MNS1 PLEKHH2 CD44 ST6GALNAC3 ENTREP2 PLIN5 GDA GLRA1 ACAT2 BUB1B ARSJ LRTM3 XRCC4 TRIM5 CCDC175 HSPA1B BACE2 SLC20A1 CSGALNACT1 AFF3 MAPRE2 SAMSN1 YAP1 NDRG1 SPOCK3 NT5DC3 STUM PSD3 PPM1N TSHZ2 SCN1A RGS5 GNA14 PTGFR ID1 SYN2 MGAT5 SEMA6D DNAJB1 FIGN EXT1 PIK3C2G GPM6A RRAD CLU PIP5K1B GPC5 ZFP36L2 DPYSL3 ABCC8 HSPB8 ANKFN1 DOK5 ELL2 SATB2 CDH10 RFC3 DAPK2 ADAMTSL1 SGCD KCNAB1 KHDRBS2 HS6ST3 PER2 TF SLC5A11 TSHR PCED1B KIF1A PCDH15 MBNL2 HNF4A SPSB4 CHGB HS3ST1 SULT1C2 TAFA2 CNTNAP4 RAPGEF5 FLACC1 ST8SIA6 KIF14 AOX1 FMNL2 ARG2 EVA1A CDON HPSE MAMDC2 MAML2 ABCA8 LIPG SPP1 EPS8 FSTL4 FAM163A LIPC MYO5B EFCAB8 IER2 TMX4 MYH15 PLD5 TLE1 MYOCD LRFN2 MAP3K8 NNMT FOXD4 SNX31 CATSPERE H1-2 SDCBP NPY PBX3 NR6A1 RFX4 MT1F IFT56 LRRC2 PSMA8 NFIB SLC25A48 RASSF3 KALRN MCTP1 DLC1 GLI3 NKAIN2 NIBAN1 KIF18A LAMA3 ZSCAN31 TNFRSF10B ABCC9 UBE2E2 CCDC18 ZSWIM2 M1AP GADL1 GP2 ALCAM ZMAT4 MLF1 CCDC146 SKAP1 EFCAB5 TLL2 GALR1 SEL1L3 RHOH TLE4 KIF24 TANC1 CADM2 ADAM23 AMN1 ANKRD30BL RSAD2 SOD2 SPATA9 FAM81B INSC KIAA0825 MAP4K5 ALDH1L1 BCL2 FRMD4A ENTPD1 LRRIQ3 DDAH1 SLC14A2 NEFL KCNN2 DHRS9 HOXB3 DNAJC27 TMEM14A SNTG2 IL1R1 CRISPLD1 LRP4 STK32A OPRD1 TES MANBA TMEM150C CELF2 KIF6 TEK CADPS2 GAB1 DCC CREB5 PDGFB GTF2B DDX60 SLC35F4 EPHA5 ITGBL1 PLCE1 INSIG1 SLC12A2 LRRTM4 NAV2 TXNDC16 GRB14 THRB PPP2R2B PLCL1 ABLIM1 EGLN3 NLRP3 BRIP1 DERL3 KCND2 MED12L NLRP12 ZPLD1 CCDC158 AGPAT5 LHFPL6 AK5 ADGB SLC2A2 RBPMS ANKRD18A PTH1R DNAH11 ZNF385D DYNLT5 COL21A1 TG OTOGL PREX2 RBP4 ADAMTS5 MMP26 RFX6 CP SPATS2L SYNPO2 TACR3 LAMA2 AGR2 RTP4 SORCS2 EPHA7 NREP CALCB SEL1L2 BARD1 ST18 HGF ANGPT1 CLMN FGF5 SCEL ANKRD30B UST FRAS1 CHRM2 FBN1 LRRD1 WDR72 COL9A1 CYP7B1 LRRC4C VASP VAT1L PLXDC2 RND3 ASIC2 TBC1D4 EFNA2 NEDD4 PTPRK INTS6 CACNG2 IL1RAP ZBTB2 VWC2 ABHD3 PROS1 FAT1 HNMT SLC26A4 MAN2A1 SH3GL3 ABCA1 ANLN LRRC9 OTUD1 ACOXL ARHGAP22 FHL5 RYR2 MYBPC1 SERPINI2 PALMD ADAMTS9 TESC FGA PKHD1 CLVS1 CXCL3 CRIM1 CTNNA2 ENPP2 GRM8 MDGA2 KLF6 AMOTL1 ARHGAP20 CHSY3 NPPC CATSPERT PRICKLE2 NRP2 SORCS1 BAALC DYSF FHIT C10orf67 CA10 RAMP2 CIDEC RBMS3 TMOD1 SVIL TACC1 CA12 NDST3 NIPAL2 SLC25A33 RAPGEF4 GAS2 HS3ST2 LMO4 RGS4 COLGALT2 EXPH5 RRP12 NELL2 PTCHD3 ABCB1 CAPSL PRKCG COL26A1 RGS16 PPP1R3C MAFB PKHD1L1 AKAP12 TOX3 TSPAN12 CDKL1
Column: 41467_2025_56475_MOESM7_ESM.xlsx-Supplementary_Fig_1d_f-h-Genes; 41467_2025_56475_MOESM7_ESM.xlsx-Supplementary_Fig_1e-Unnamed_0

Genes (325): TUBA1A TM9SF3 HADH SEC23A UBXN4 GIPR ZCCHC7 GCG GOSR1 ATP2A3 CCNT2 SLC35F3 CADM1 SPG7 OXR1 ATM SPAG16 CHST9 INS AFF4 PHLDB2 G6PC2 SMURF1 TNRC6A VAPA NEMF AMBRA1 DHX9 MAN1A1 ATP6V0A1 ELL2 KPNA1 SH3GL2 CACNA1C MACROD2 FRAS1 ARHGEF7 MYT1L YWHAZ HECTD1 NPAS3 MAML3 TRAK1 MAGI2 WSB1 LRPPRC RAB12 H2BC5 MIA2 PRUNE2 MBP SEC24D NCOR1 SEC63 DOCK10 PPP2R2A ECPAS FAR1 YTHDC2 NAV2 RAB11FIP1 ALCAM PLA2G4C ZZEF1 IAPP CBLB EFNA5 KLHL42 ZNF451 USP34 MYEF2 GBF1 GOLGA4 PCGF5 UNC5D CHGA HSP90AA1 NEGR1 ZC3H6 CHD2 EEPD1 H3-3B FNBP4 HM13 PTPRM SEMA6D LMAN1 CNTN5 KCNG3 LRFN2 MYO6 RABGAP1L ASPH DGCR2 ANKRD12 PPP6R2 ABCC8 SECISBP2L CASR KIF26B RANBP2 POLR2J3 IER3 NEBL AKAP9 HS6ST3 WDFY3 RYR2 STXBP5 PCSK2 IBTK GLRA1 PRRC2C GIGYF2 SYNJ2 TTR LSAMP QRICH1 LUC7L YTHDC1 ARFGEF2 FOSB GFPT1 HNRNPD SPAG9 B2M TOP1 ZNF483 ST3GAL5 ARFGAP3 CLIP1 TNKS2 GOLGB1 ANKS1B CUL3 SYT7 OGA HTT MT1X PHF3 CDK6 TMEM108 GAB2 SOX5 SPIRE1 ARL8B SORL1 ABHD3 MT1E MARK1 SIPA1L3 ELP2 SFMBT2 A1CF TOX PIK3C2A PKIB PTPN3 PSMD1 RASD1 STX1A SGSM1 CEP95 CHD1 DGKB SEMA6A DLGAP4 ZBTB20 SEMA4B GNA12 EWSR1 UNC5C RFX6 TAX1BP1 XRN1 ATP8A1 NUDCD3 FGF14 TRAPPC9 RBM5 RAB1A DTNA SCFD1 HERC1 DYNC1H1 RB1CC1 CSRNP3 ZNF638 DLG2 UNC13A NRG1 TIAM1 IARS1 GRAMD2B RBM39 UTRN SST TXNL1 SLC2A13 NUCKS1 ACAP2 HSPA1B HNRNPA2B1 WAC KIF1B ATR EDARADD MYO3A YME1L1 SRP54 PPP4R3A CDH18 RHOBTB3 DHX36 FAM135B RBM47 NCALD TRA2A CPNE4 TENM3 DACH1 PIK3CB SCGN LRRFIP2 SLC30A8 INTS6 H1-10 CAPN7 GCH1 ITGAV MAP3K2 LRRTM3 CPEB3 GPM6A SGIP1 PI4KA DCP1A FBXW7 FUS TBC1D15 RSRC2 EML5 KMT2A U2SURP SMCHD1 RPL41 ANXA7 RAB18 PSME4 NLGN1 NCKAP1 YARS1 AP1G1 SCD5 IFT88 NALF1 ITCH PPP6R3 RAB7A PRKACB LIMCH1 TBC1D4 RBM33 DDX5 SESTD1 BIRC6 PDE3A CDKN1C GRB10 ANKRD28 DST SEC31A ATP9B EIF1B CUL4A PAFAH1B1 EML6 PAPSS2 TSHZ2 MT2A BMP5 GGA2 NFX1 RNF216 PER3 PDXDC1 ANKRD11 TXNRD1 HELZ MAP2 DNM3 ATP1B1 CTNNA3 DUSP1 GBE1 FMN1 MICAL3 HNRNPH1 INPP4B NRXN1 SRSF11 LRRTM4 GRIK2 KCTD8 NAV1 RBM25 CDC27 SRSF4 CCSER1 PLEKHA6 CLTC AARS1 NEDD4L PTPRK CREB5 PITPNC1 SNX9 KLHL24 NOL4 RALYL HIVEP2 ELAVL4 NOP58 CDC42BPB KIRREL3
Column: 41467_2025_56475_MOESM7_ESM.xlsx-Supplementary_Fig_2-Unnamed_0

Genes (45): UTRN HLA-A PAPSS2 EIF1B DUSP1 FTL MT2A THSD7A H3-3B H1-10 TUBB4B GLRA1 LRFN2 MT1E CHL1 FOSB DSCAML1 SST HSPA9 GPC6 UNC5D SCD5 ATP2A3 TBC1D4 ZC3H3 B2M TUBA1A CAMK1D IAPP FGF14 KCNG3 HSPA1B EPB41L1 G6PC2 RAB11FIP1 TTR MT1X ST3GAL5 ABCC8 PLEKHA6 RASD1 H2BC5 TIAM1 PTCHD4 KLHL1
Column: 41467_2025_56475_MOESM7_ESM.xlsx-Supplementary_Fig_9-Gene

Paper: PMC11790924
